Paper: PMC11150596
Source: Rummagene, which extracts columns of genes from supplementary tables. Genes are given as human symbols even where the study used another organism, and not in the table's order.

Column: DataSheet_1.docx-2-Supplementary_Table_3_T-cell-derived_biomarkers
Genes (10): IL4, IL5, IL13, IL17A, IL17C, IL2, IL17D, IL10, IL17B, IL9
